Paper: PMC4821877
Gene lists read by software from the paper's tables and supplementary files (Rummagene). Names were converted to human gene symbols, whatever the organism studied; row order is not kept.

Column: ncomms10846-s6.xlsx-Casette_exons-symbol
Caption: Supplementary Data 3RNA-seq profiling of alternative splicing events in Sib-QKI+/+ and Pat-QKI+/- PB monocytes and macrophages
Genes (454): AARSD1, ABI1, ACBD5, ACIN1, ACOT8, ACSL5, ACSS2, ACVR2A, ADAM15, ADAM8, ADD3, ADSS2, AFTPH, AGPAT4, AIFM2, AKAP13, AKAP8, AKAP9, ALG13, ALKBH6, ANKHD1-EIF4EBP3, ANXA11, ANXA2, AP3M1, APTX, ARB2A, AREL1, ARHGAP9, ARHGEF11, ARIH2, ARMC6, ARNT, ASPH, ATAD2B, ATF2, ATL2, ATP8B4, ATXN1, AURKA, AURKB, BAG6, BAZ1A, BAZ2B, BBIP1, BCLAF1, BIRC6, BMAL1, BRD10, BTN2A2, BTN3A2, C1D, CACNA2D4, CAMSAP1, CARD8, CASP3, CASP4, CASP8, CAST, CBR4, CCAR1, CCDC43, CCNDBP1, CCNG1, CCNT2, CD44, CD46, CDC25B, CDCA7L, CDH23, CEP164, CEP63, CERS5, CFAP68, CHD1, CHEK1, CHID1, CHKB, CHTF8, CHTOP, CHURC1-FNTB, CLK1, CPEB4, CREB1, CRELD1, CTNND1, CWF19L1, CYB561D2, CYBC1, DCAF13, DCAF8, DCLRE1C, DDX49, DDX60L, DEDD2, DELE1, DENND1B, DENND3, DENND4C, DENND5A, DGLUCY, DGUOK, DHRS4, DHX38, DIAPH2, DISC1, DLD, DMTF1, DMXL1, DPY19L4, DUSP22, DYSF, ECHDC1, ECI2, ECSIT, EED, EEF1AKMT2, EIF2AK4, EIF3M, EIF4A2, EIF5, ELMO2, ELOC, EMG1, ENOPH1, EPB41L3, ERBIN, ESYT1, EVI5, EXO1, EXOC7, F3, F5, FAM117A, FAM120AOS, FAM13B, FAM193A, FAM76A, FASTKD1, FBXL4, FBXW11, FCGR2A, FCGR2B, FECH, FEZ2, FGFR1OP2, FOSB, FOXN3, FRYL, FUBP1, FUBP3, FUZ, FYRD1, GAA, GALT, GATAD2A, GGA3, GIGYF2, GLE1, GLMP, GLYR1, GNL2, GNPAT, GPS1, GRAMD4, GSTT1, HAUS4, HEATR3, HENMT1, HERC3, HERPUD1, HGSNAT, HM13, HMBOX1, HMGN3, HNRNPA2B1, HNRNPM, HNRNPR, HPCAL1, HPS1, HPS5, HSF1, IAH1, IDH3A, IFI44L, IFNAR2, IKBKG, IKZF1, IL17RC, IL6ST, INIP, INTS11, IQSEC1, IRAG2, IRF5, ISOC2, ITGAE, ITPR1, ITPRID2, JKAMP, KANSL3, KIDINS220, KIF13A, KMT2E, KMT5B, KPNA4, KTN1, LAIR1, LARP1, LARP4B, LDAH, LDLR, LGALS8, LILRB4, LPL, LRP8, LRRFIP2, MACROH2A1, MAP3K4, MAP3K5, MARK3, MAVS, MAX, MBD1, MBNL1, MBOAT7, MCFD2, ME3, MEF2C, MEFV, METTL26, MFF, MICAL2, MINDY3, MIS18BP1, MITD1, MKI67, MLLT10, MLLT6, MLST8, MORF4L2, MPPE1, MPST, MPZL1, MSL1, MTMR2, MTMR3, MTRF1L, MTRR, MYCBP2, MYO18A, MYO5A, NAGK, NAP1L4, NDRG1, NDUFAF5, NEMF, NFE2L1, NFKB1, NIN, NIP7, NIPA2, NIT2, NKIRAS2, NPLOC4, NQO2, NSUN2, NT5C2, NUBP2, NUDT2, NUMA1, NUP54, NUP62, ORC3, P2RX4, P2RX7, P4HA2, PAM, PAPOLG, PATL1, PBX3, PCBP2, PCGF3, PCYT2, PDCD10, PFKFB4, PHB1, PHKA2, PHYKPL, PIK3IP1, PIKFYVE, PLEKHM2, POLB, POLDIP3, POP5, PPHLN1, PPP1R7, PPP4R3B, PPP6R2, PRMT2, PRMT7, PRMT9, PRPF18, PRPF38B, PRRC2C, PSMG4, PTPN2, PTPRA, PTPRO, PUF60, PUM1, PXN, R3HCC1L, RAB11FIP2, RAB4B, RAB9A, RABEP1, RABGGTB, RAF1, RALY, RAP1GDS1, RAPGEF2, RASGRP4, RBM23, RBM39, RBPJ, RCBTB2, RCC1, RDX, RER1, RETREG2, RETSAT, REX1BD, RFC1, RHOT1, RIPK2, RMDN1, RNASE4, RNF170, RNF31, RNF8, RPAIN, RPAP3, RPRD1A, RPS24, SAP30L, SCFD1, SDCCAG8, SEC14L2, SENP6, SETD2, SFSWAP, SGK3, SGSM3, SH3BGRL, SIGLEC7, SLAMF7, SLC12A6, SLC24A4, SLC30A6, SLC35F5, SLC4A7, SLMAP, SMAP1, SMG1, SNRK, SNRPN, SNX14, SNX19, SON, SPAG9, SPIN1, SPOUT1, SPTLC1, SREK1, SRPK2, SRRT, SRSF11, SRSF4, SSBP4, ST3GAL1, STAG2, STK38L, STRADA, STX16, STYXL1, SUN2, SUPT20H, SYNJ2BP-COX16, TAF15, TARBP1, TBL1XR1, TCEAL8, TCERG1, TENT2, TEX264, TEX30, THOC5, TIA1, TIE1, TIMM9, TLR1, TMC6, TMCO4, TMEM106A, TMEM62, TMX2, TNFRSF1A, TNIP1, TNIP2, TNPO3, TOMM34, TRAF3IP3, TRIM27, TSPAN32, TTC13, TTC31, TUBA1A, TWF1, TXN2, TXNL1, UBAP1, UBE2D2, UBP1, UCHL5, UGGT1, UHRF2, UPP1, USP25, USP30, USP33, UTRN, VEZT, VOPP1, VPS29, VPS54, WDR37, WDR45, WWP2, XPA, XPC, YIPF1, ZBTB7B, ZDHHC3, ZFAND5, ZMYND11, ZNF121, ZNF146, ZNF185, ZNF195, ZNF317, ZNF410, ZNF438, ZNF83, ZZZ3

Column: ncomms10846-s6.xlsx-Retained_introns-symbol
Caption: Supplementary Data 3RNA-seq profiling of alternative splicing events in Sib-QKI+/+ and Pat-QKI+/- PB monocytes and macrophages
Genes (79): ALAD, AMDHD2, ANAPC5, ANKRD13D, ANTXR2, APEX1, ARID5A, ATP13A1, BICD2, CCNL2, CD55, CDCA4, CDK5RAP3, CELSR3, CHD6, CITED2, COPS7B, CPT1B, CUTA, DDIT3, DDX11, DDX24, DUSP1, EIF4A1, EML3, FLII, GSDMD, HMGN3, IPO8, KLHDC2, LRCH4, MCRIP1, MED1, METTL3, MFSD11, MITD1, NADK, NFKBIA, NKTR, NUDT22, ORMDL1, OSCAR, OTUD5, P3H1, PEDS1-UBE2V1, PLD3, PLK3, PNPLA2, POLR3C, RAB24, RABGGTB, RALGDS, RANGRF, RECQL, RHOT2, RNF167, RPL10, RPS2, RPS27, SAMD9L, SCAND1, SF3B1, SH3BP2, SLC20A1, SLC37A2, SPNS1, SPOCD1, ST3GAL1, TIMM10B, TKFC, TMEM218, TMEM41B, TMUB2, TUBA1A, UBXN1, XBP1, ZC3H11A, ZNF317, ZSWIM8

Column: ncomms10846-s6.xlsx-Alt_acceptor-symbol
Caption: Supplementary Data 3RNA-seq profiling of alternative splicing events in Sib-QKI+/+ and Pat-QKI+/- PB monocytes and macrophages
Genes (186): ACLY, ACSL4, ADAM15, ADAP2, ALG12, ANAPC15, ANKHD1-EIF4EBP3, AP3D1, APTX, ARHGEF11, ARMC8, ATG16L2, ATOSB, ATP13A1, BABAM1, BCKDHA, BRD7, BRPF1, BTN2A2, BTN3A1, BTN3A2, CAMK2D, CARD9, CCDC88B, CDC27, CDCA5, CDKAL1, CEP350, CEP85, CHD8, CHTOP, CIMAP1B, COG3, COPS2, COX11, COX18, CSF2RB, CTDSP1, DENND10, DLD, DNAJC4, DNPEP, DPM3, DRAM2, DUSP12, EBP, EIF4A1, EIF4A2, EIF4G1, EIF4G3, ELP4, EPB41L3, EXTL2, FBXW2, FCF1, FCGR2A, FERMT3, FUBP1, GIMAP6, GPS1, GRK6, HLTF, HNRNPR, HNRNPUL1, HYOU1, IGFLR1, IGSF8, ILK, IMMT, IMPDH1, INO80E, INPP5D, IRF3, IRF5, JKAMP, KDM1B, KIDINS220, KLC1, KMT2C, LILRB3, LMBRD1, LSM14B, LST1, M6PR, MAN2C1, MAP3K7, MAP7D1, MAPK9, MED6, MEF2C, METTL3, MIEF1, MORF4L2, MRGBP, MRPL42, MRPL52, MRPS10, MTFR1L, MTIF3, MTMR10, MYO9B, NEMF, NFKBIB, NME3, NREP, NSUN3, NUSAP1, OSCAR, PAGR1, PARP6, PEX16, PGAM5, PHF6, PLD3, PNPLA8, POLD2, PPP4R3B, PRMT2, PRSS21, PSPH, PTPN11, PUM1, QKI, RASAL2, RBCK1, REX1BD, RFC1, RFXANK, RICTOR, RNF10, RNF111, RNF19B, RNF216, RPL7A, RPL8, RPL9, RPS24, RPS6KA4, RUFY2, SCAF11, SCO1, SEC24D, SGSM3, SH2B3, SHISA5, SIRT2, SLC25A40, SMPD1, SNX13, SPOPL, SREK1, SRSF10, STAT3, STRN4, SUPT20H, SUPT7L, SYTL3, SZRD1, TAF1D, TARDBP, TENT2, TLR2, TMEM259, TMEM39A, TOP2B, TOR1AIP1, TRAPPC2L, TRMU, TSC22D4, TTK, TUBA1A, UBXN1, UBXN11, USP33, USP37, VEGFB, VEZF1, WARS1, WDR41, WDR76, WHAMM, YPEL5, ZDHHC16, ZDHHC20, ZFYVE27, ZNF562

Column: ncomms10846-s6.xlsx-Alt_donor-symbol
Caption: Supplementary Data 3RNA-seq profiling of alternative splicing events in Sib-QKI+/+ and Pat-QKI+/- PB monocytes and macrophages
Genes (124): ABCB8, ABHD12, ACSS2, ANAPC11, ANAPC15, ANAPC4, ANKRD13D, AP5S1, ARFGEF1, ARHGAP26, ATF2, ATG4B, AURKA, BAG6, BIRC6, BRWD3, C1D, CALHM2, CAND1, CCDC14, CCDC32, CCNDBP1, CCNL1, CD14, CD36, CELF2, CNBP, CPNE1, CSNK1A1, CTDSP2, DAP3, DCAF8, DGLUCY, DHX16, DOCK7, DOK3, EIF2B5, ERAP2, FASTKD4, FLOT1, FPGT-TNNI3K, FZR1, G6PC3, GABPB1, GAPVD1, GBP3, GMPR2, GOLGA3, HM13, HNRNPU, HPS1, HUWE1, HYOU1, ITGB2, ITPRID2, KPNA1, LAT2, MAPKAPK5, MBD4, MLLT10, MRE11, MRPL55, N4BP2L2, NAP1L1, NBPF10, NCEH1, NFE2L2, NIT1, NOLC1, NOP2, NR3C1, NRP2, NSMCE2, NTMT1, NUDT9, OAS3, OS9, P2RX4, PARK7, PARP2, PCM1, PCYT1A, PGGT1B, PGS1, PHKG2, PLPBP, POLG, PPIA, PPP4R3A, PRC1, PRKRA, PRNP, RAB18, RAB34, RABGAP1L, RPL6, RPS3, RSRC1, SDHD, SNX11, SPECC1, SRGN, TACC1, TAF15, TAX1BP3, TBC1D8, THEMIS2, TLE3, TLR2, TMEM218, TMF1, TOP3A, TPP2, TRIM39-RPP21, TSLIG1, UFM1, USP8, USP9X, YBEY, YIF1B, ZBTB44, ZCCHC2, ZNF511, ZNF518A

Column: ncomms10846-s9.xlsx-THP1_Splice_events-Gene
Caption: Supplementary Data 6Splicing-sensitive microarray analysis of sh-Cont and sh-QKI THP-1 ‘monocytes' and ‘macrophages' and RNA motif analysis for alternative splicing events observed in sh-Cont and sh-QKI THP-1 ‘monocytes' and ‘macrophages'
Genes (979): ABCB9, ABCD3, ABCD4, ABI1, ABITRAM, ABLIM3, ACOX1, ACSL6, ACSM3, ACSS2, ACVRL1, ADA2, ADAM9, ADAMTS17, ADD2, ADD3, ADGRA3, ADGRD1, ADGRG3, ADGRL3, ADISSP, ADM, ADORA3, AFAP1, AFDN, AFMID, AGGF1, AGPAT4, AHRR, AJUBA, AKAP13, AKIP1, AKNA, AKR1A1, ALCAM, ALDH3B1, ALKBH3, ANK2, ANKRD11, ANKRD13A, ANTXR1, ANXA1, ANXA3, ANXA8L1, APBA2, APBB2, APBB3, APOBEC3F, APOC1, APOL1, APOL4, APP, ARFGAP2, ARFIP1, ARHGAP11B, ARHGAP17, ARHGAP25, ARHGAP6, ARHGAP9, ARHGEF10, ARID4A, ARID5A, ARL13B, ARL4C, ARPC4, ART3, ASNS, ASRGL1, ATAD3A, ATG4A, ATP11B, ATP11C, ATP6V1C2, ATP8B2, ATXN7L2, B3GALNT2, B4GALT6, BACH2, BAIAP2, BANF2, BAZ2B, BCAM, BCAS1, BCAT1, BCL11A, BCL6, BDH1, BIN1, BIRC2, BLTP1, BMAL1, BMF, BMP1, BNIP1, BNIP2, BOC, BPIFA3, BPTF, BRCA1, BRME1, BRWD3, BTBD3, BTG2, BTK, C12orf76, C16orf86, C1QTNF9, C1orf159, C22orf39, C6orf136, C9orf72, CA3, CAB39, CAB39L, CACNA1A, CACNB4, CACNG5, CADM2, CALHM2, CAMK2B, CAMK2G, CAP2, CAPN3, CAPN9, CAPRIN2, CASP1, CAST, CBS, CCDC136, CCDC169, CCDC78, CCDC88A, CCM2, CCND3, CCNDBP1, CCNJL, CCR6, CD164, CD320, CD34, CD59, CD74, CDA, CDC45, CDCA2, CDCA7L, CDCP1, CDK11A, CDKL1, CDKN2D, CDON, CECR2, CELF2, CENPE, CENPK, CENPN, CENPU, CEP55, CEP57L1, CERK, CHIA, CHODL, CHRM2, CHRM3, CHTOP, CIP2A, CIT, CIZ1, CKAP2L, CLASP1, CLASP2, CLEC4M, CLIP1, CLK2, CLK4, CLPB, CLRN1, CLTB, CNN2, CNNM3, COA1, COG6, COMMD4, COMT, COPRS, COQ8A, CSF1, CTBP2, CTNNA1, CTSB, CTSC, CTSW, CTU2, CXADR, CXCL16, CYB561D1, CYBC1, CYP27B1, CYP51A1, CYRIB, DAP3, DBI, DCAF11, DCAF6, DCAKD, DCBLD1, DCBLD2, DCLRE1C, DCUN1D3, DDIAS, DDIT3, DDX39A, DDX3Y, DDX60L, DENND5B, DEPDC1, DEPDC5, DEUP1, DHRS12, DIAPH3, DISC1, DIXDC1, DLAT, DLG2, DLGAP5, DMD, DNAAF10, DNM1L, DOCK10, DOCK7, DOCK8, DOCK9, DOK3, DPH7, DPP4, DSC2, DTL, DTNA, DTX2, DTX3L, DUSP6, DYNC2H1, DYSF, EBF1, ECHDC2, EDARADD, EDNRB, EDRF1, EED, EFHB, EHBP1, EIF2AK2, EIF2B4, EIF4G1, EIF5, ELOVL5, ELP4, EML5, ENPP2, EPB41, EPB41L3, EPSTI1, ERBIN, ERCC2, ERMARD, ERRFI1, ESRRB, ESS2, ESYT2, EVC, EVI5L, EZR, FADS2, FADS3, FAM111A, FAM111B, FAM135A, FAM216A, FAM217B, FARSB, FBN2, FBXL4, FBXO16, FBXO7, FCAMR, FCAR, FCGRT, FCSK, FGF11, FGFR1OP2, FGFR2, FHL1, FHOD3, FKBP14, FLAD1, FLNB, FN1, FNBP1, FNTA, FNTB, FOLH1, FRMD1, FRMD8, FYN, GABRE, GABRG2, GALNS, GALT, GAPVD1, GATD1, GBP2, GCC2, GCNT1, GFPT1, GGT7, GHRHR, GINS2, GIT2, GLDN, GLRA2, GLRX, GLUD1, GMPR2, GNB3, GNG4, GOLGA2, GOLGA4, GPD1, GPD2, GPN3, GPR161, GPRASP3, GPT2, GRB10, GRIA2, GRIA3, GRIK1, GRIP1, GRN, GSDMB, GSTM4, GTF2H2C, GTF2IRD2B, GTSE1, GUCY1A2, GYPE, H1-8, H2AX, H2BC5, HDAC10, HELLS, HEPACAM2, HERPUD2, HEXA, HINT2, HLA-DOA, HLA-F, HMBS, HMGB1, HMGCR, HMGN3, HNRNPUL1, HNRNPUL2, HP1BP3, HSPA1A, HYCC1, IFT52, IGF2BP3, IL1RAP, IL24, IL2RG, IL36B, INPP5A, INPP5K, INTS3, INTS6L, INVS, IPCEF1, IQSEC1, IQSEC2, IRF1, IRF8, ISCU, ISLR, ISM2, ITGAE, ITGAM, ITIH4, ITM2C, JAKMIP2, JMJD1C, KALRN, KATNAL2, KCNG1, KCNH2, KCNH5, KCNIP1, KCNIP2, KCNQ1, KCTD13, KCTD17, KDELR2, KDELR3, KHDC4, KHK, KIDINS220, KIF13A, KIF15, KIF20B, KIF21B, KIF2A, KIF2C, KIRREL1, KLC2, KLF7, KLF8, KLHL5, KLHL7, KLK5, KLK9, KLRC2, KNL1, KRABD5, L3MBTL2, LAMTOR1, LARGE2, LARP1B, LAS1L, LEF1, LIG1, LILRA6, LILRB4, LIME1, LMO4, LPAR2, LPIN1, LRP8, LRRC27, LRRC43, LRRFIP2, LTN1, LUC7L, LYNX1, LYPLA2, MACF1, MAD1L1, MAD2L1, MAF, MAGEA11, MAGIX, MAJIN, MAN1C1, MAP3K7, MAP4, MAP4K4, MAPK7, MAPKAP1, MARK1, MAST4, MBNL1, MCF2, MCF2L, MCM4, MCM5, MCM7, MCTP1, MDK, MEI1, MELTF, METRNL, MFF, MFSD2B, MICAL1, MICOS13, MIEF2, MIIP, MLKL, MLLT10, MMAB, MMD2, MMP19, MMS19, MOB4, MOSPD1, MOV10L1, MPDU1, MPDZ, MPRIP, MRC2, MREG, MRPL19, MRPL30, MRPS11, MRRF, MS4A7, MSTO1, MTA1, MTERF1, MTHFD1L, MTUS1, MTX1, MVD, MVK, MYCL, MYL6, MYO15A, MYO1B, MYO3B, MYO5A, MYO6, MYO9B, MYOCD, MYRF, NAA38, NASP, NCALD, NCBP3, NCOA7, NCR2, NDC1, NDEL1, NDRG2, NDRG4, NDST2, NDUFA5, NDUFB4, NDUFS7, NEBL, NECTIN3, NEDD4L, NEO1, NF1, NF2, NFATC1, NFATC2, NFE2L1, NFXL1, NFYA, NHERF4, NHSL1, NIN, NIPA1, NIPSNAP2, NISCH, NLRP12, NMNAT3, NMT2, NOCT, NOL8, NOS1AP, NR1H2, NR1H3, NRCAM, NRG1, NRXN2, NT5E, NTM, NTRK3, NUF2, NUMA1, NUMB, NUP62, NUPR1, NXF2B, NXN, OAS1, OAS2, ODF2L, OLFML3, OSBPL1A, OSBPL9, OTOF, P2RX7, P4HA2, PABIR2, PABIR3, PACRGL, PAIP2, PAK6, PALLD, PAPOLG, PAQR3, PARP9, PBLD, PCBP4, PCDH11X, PCDHAC2, PCGF5, PDE1B, PDE4B, PDE4DIP, PDE6D, PDE9A, PDGFA, PDGFB, PDIA2, PDIA3, PDLIM5, PDP1, PDXP, PEA15, PFKFB3, PFKP, PGAM5, PHF3, PHGDH, PHKB, PHLDB3, PHYKPL, PIAS3, PICALM, PIDD1, PIF1, PIGA, PIGW, PIP4K2C, PIP5K1B, PKD1L2, PKIG, PKMYT1, PKN1, PLA2R1, PLAUR, PLEKHG3, PLGRKT, PLK3, PLXND1, PMP22, PMPCA, PNKD, PNKP, PNPLA2, PNPLA6, POFUT3, POLB, POLD1, POLK, POMGNT1, POU2F1, PPFIA2, PPFIA4, PPFIBP1, PPIL2, PPIP5K2, PPM1K, PPP3CA, PPP3CB, PRC1, PRDX2, PRKRIP1, PRLR, PRMT2, PROSER3, PRR5L, PRSS23, PRSS55, PSAT1, PSMB4, PSMC3IP, PSMD6, PSTPIP1, PTGDS, PTGES, PTK2B, PTMA, PTPN14, PTPN20, PTPN22, PTPN6, PTPRO, PTPRS, PTRH2, PTTG1, PXN, PYCR1, PYROXD2, QKI, QNG1, QPCT, RAB17, RAB37, RAB3IP, RABEPK, RABGAP1L, RAD51C, RAD52, RAD54B, RADX, RALGAPA1, RAP1GAP, RAP1GDS1, RASGRF1, RASSF2, RBBP6, RCBTB2, RECQL5, RELA, REPS1, RESP18, REV3L, RFC3, RFX2, RGS20, RGS3, RHBDD3, RHBDF2, RHEBL1, RHOBTB1, RHOT1, RIPK2, RNASE2, RNF10, RNF115, RNF135, ROBO3, RORB, RPRD1A, RPS14, RPS24, RPS9, RTKN, RTN4, RUNX2, RUSF1, RWDD3, RXFP1, SAMD14, SAMD4A, SAMD4B, SAMM50, SANBR, SATB1, SBF1, SCARA5, SCIN, SCLT1, SDCBP2, SEC16A, SEC31A, SEMA3D, SEMA4F, SEPTIN8, SERPINA1, SERPINA9, SERPING1, SERPINI1, SERTAD3, SETD5, SETD7, SETDB2, SETX, SGIP1, SGK1, SGK3, SGMS2, SH3BP5, SH3PXD2A, SH3TC1, SHANK2, SIGIRR, SIGLEC10, SIGLEC6, SKA3, SKIL, SLC11A1, SLC12A8, SLC16A7, SLC19A1, SLC22A16, SLC22A17, SLC22A6, SLC23A3, SLC28A3, SLC29A1, SLC2A9, SLC31A1, SLC35A1, SLC35D4, SLC35H1, SLC37A2, SLC37A4, SLC38A6, SLC39A13, SLC3A2, SLC40A1, SLC44A5, SLC46A1, SLC47A1, SLC4A4, SLC4A7, SLC6A6, SLC75A1, SLC7A7, SLC7A8, SLFN11, SLITRK4, SLMAP, SLX1B, SMAD9, SMAP1, SMARCD1, SMG7, SMIM14, SMIM7, SMS, SMTN, SNTG1, SOD2, SORBS2, SOS1, SPAG9, SPARCL1, SPATS2, SPESP1, SPRTN, SPTAN1, SQSTM1, SRP19, SRPX, SS18, SSUH2, ST3GAL4, STARD8, STAT1, STAU2, STK33, STOML2, STRA6, STT3B, STXBP1, STXBP5, STXBP6, SULT1C4, SUPT3H, SVEP1, SYCP2L, SYK, SYNE2, SYNGR1, SYNJ1, SYP, SYTL1, TAL1, TAMALIN, TAPBP, TAPBPL, TBC1D14, TBC1D23, TBC1D7, TBX3, TBX6, TCF12, TCF25, TCIRG1, TDRD10, TDRKH, TGFBI, TGIF1, THTPA, TIAM2, TIPARP, TJP2, TLR4, TM4SF1, TM6SF1, TM7SF2, TMC6, TMEM134, TMEM135, TMEM139, TMEM164, TMEM168, TMEM198, TMEM208, TMEM217, TMEM255A, TMEM45B, TMEM52B, TMEM53, TMEM87A, TMPRSS3, TNS3, TNS4, TOMM40L, TPK1, TPM3, TPO, TPX2, TRA2B, TRAF3, TRAF3IP3, TRAPPC6A, TREM1, TRERF1, TRIM59, TRIM6-TRIM34, TRIOBP, TRMO, TRPM3, TRPM7, TRPM8, TSC1, TSC22D2, TSPOAP1, TSTD1, TTC14, TTC23, TTC3, TTC31, TTC39B, TTLL9, TUB, TUBA1A, TUBA8, TXNRD2, TYMS, U2AF1, UBE2A, UBE2C, UBE3B, UBXN11, UBXN4, UCHL5, UNC5C, VIPAS39, VLDLR, VPS13B, VPS41, VTCN1, VWA5A, WARS1, WASHC3, WDFY3, WDFY4, WDR74, WDR81, WHRN, WLS, WNT7B, WSB1, WT1, XAF1, XBP1, XIRP2, YBEY, ZBTB20, ZBTB44, ZBTB8A, ZC2HC1B, ZCCHC8, ZCWPW1, ZDHHC11, ZDHHC20, ZDHHC8, ZFAND6, ZFP36L1, ZFP64, ZFP69B, ZFYVE9, ZKSCAN8, ZNF106, ZNF135, ZNF177, ZNF286A, ZNF3, ZNF334, ZNF385D, ZNF436, ZNF480, ZNF577, ZNF587, ZNF610, ZNF626, ZNF644, ZNF738, ZNF827, ZSCAN5A, ZSWIM8, ZWINT
